Gene lists read by software from the paper's tables and supplementary files (Rummagene). Names were converted to human gene symbols, whatever the organism studied; row order is not kept.

Genes (6): BAG6, C6orf47, CLIC1, GPANK1, MSH5, PRB3
Column: foods-11-00052.nxml--Treatments
Caption: The key factorial design (4 factors at 3 levels) consisted of 9 different formulations (**Table 1**)  Key factorial design for mushroom-based meat sausage analogues formulationControlG1G2G3G4G5G6G7G8G9MMSA

Paper: PMC8750815
